Paper: PMC9177602
Source: Rummagene, which extracts columns of genes from supplementary tables. Genes are given as human symbols even where the study used another organism, and not in the table's order.

Column: 41598_2022_13681_MOESM1_ESM.xlsx-Female_DE_genes-Unnamed_1
Caption: in both sets of comparisons of all and DE genes (Fig. 1, Supplementary Fig. **S1**)  Supplementary Information
Genes (27): ACACB, ALDOB, ANGPTL4, CNDP2, COL3A1, COX7C, CPT1A, DGAT2, FABP3, FMO1, GABRE, GLT8D2, HOPX, KLF11, LIFR, LPL, LRRC17, MOGAT2, MYOC, PER3, PHACTR3, POSTN, SCARB1, SCRN1, SERPINF1, SERPINH1, SRPX

Column: 41598_2022_13681_MOESM1_ESM.xlsx-Male_DE_genes-Unnamed_1
Caption: in both sets of comparisons of all and DE genes (Fig. 1, Supplementary Fig. **S1**)  Supplementary Information
Genes (35): ALDOB, ANGPTL4, ART4, ATP6V0D2, COL14A1, COL3A1, COL6A2, CPT1A, CREB3L3, DGKG, FHL2, GFRA3, GPX7, ITGB2, KCNC4, KDELR3, LIFR, LRRC17, LUM, MATN4, MMP23B, MOGAT2, NAAA, NCF2, OGN, OTOGL, PER3, PMP2, POSTN, PROM1, SCD, SERPINF1, SLC37A2, TMEM52, WDFY4

Column: 41598_2022_13681_MOESM1_ESM.xlsx-Sexually_DE_genes-Unnamed_1
Caption: in both sets of comparisons of all and DE genes (Fig. 1, Supplementary Fig. **S1**)  Supplementary Information
Genes (14): ABHD17B, AKR1D1, ATP5ME, ATP6V1C2, EGLN3, ERMP1, FSHR, IDUA, MIF, PLIN2, PTPRN2, SLC1A6, STK32B, WDFY4
